Gene lists read by software from the paper's tables and supplementary files (Rummagene). Names were converted to human gene symbols, whatever the organism studied; row order is not kept.

Genes (7): SOX9, FOXL2, WNT4, AMH, NR5A1, FGF9, SRY
Column: 41467_2024_47162_MOESM46_ESM.xlsx-iPS09_kinetics-Unnamed_14; 41467_2024_47162_MOESM47_ESM.xlsx-iPS12_kinetics-Unnamed_14

Genes (6): SOX9, FGF9, FOXL2, SRY, NR5A1, WNT4
Column: 41467_2024_47162_MOESM48_ESM.xlsx-iPS26a_kinetics-Unnamed_14; 41467_2024_47162_MOESM49_ESM.xlsx-iPS26b_kinetics-Unnamed_14

Paper: PMC10981742
